Paper: PMC10258790 (part 4 of 5)
Source: Rummagene, which extracts columns of genes from supplementary tables. Genes are given as human symbols even where the study used another organism, and not in the table's order.

Column: 41467_2023_39191_MOESM5_ESM.xlsx-RAD_vs_ULB-Unnamed_2
Caption: and WL groups compared with the NC group. In situ Hi-C assays of all **2**  Supplementary Data 2
Genes (1655): TMEFF2, SFRP4, PID1, CACNA2D3, SLC38A4, B3GNT4, PPM1J, ZC2HC1C, RGS9BP, UNC93A, H2AC11, PIK3C2G, AGTR1, RAD51, SERP2, NEK10, GARNL3, MARCHF2, SYNJ2, BCKDHB, CD96, HAPLN3, CDC50A, COLEC12, CLEC3B, PYGB, PPA2, INTS3, ACTA2, FAXDC2, ZIC1, ENPEP, ENDOU, FJX1, ADCY3, DCLK1, PARD6B, KANK3, PCSK6, KIAA1958, LMOD1, RAP1GAP, DHRS3, ITGB4, PCBD1, COL6A2, PGM3, HPSE, IGFBP5, PDZRN3, TBX18, HSPA6, IL17B, COL21A1, FRMD6, IFIT2, WNT2B, MOCOS, ZNF395, GPER1, RBPMS2, TXNRD2, B4GALNT1, AADAC, BCAM, MATN4, VIPR2, GTF3C1, SNX29, MYBL2, MGST1, CNN1, DNAJB5, EEIG2, GARIN1A, LOXL3, CA12, ANO4, CAMK2G, SLC9B2, ZNF599, TNS1, MYOM1, ZIC4, SRL, TFPI, RELL1, DCST1, CYBRD1, DDAH1, SLC16A13, CTSL, DUOXA2, CHAF1B, CSF1, ADAM32, SEMA7A, NSG1, CARMIL1, NR5A2, BMPER, DNAJC1, REXO4, AHCYL1, OGFRL1, RAI2, ADH1C, LSS, PHETA2, PSAT1, SRXN1, CD9, HPS4, PTGDS, OSCP1, PRDX3, PDE10A, ATP8B4, RIMKLA, ETV1, CA3, PPAT, NRARP, KLF8, SUCNR1, TGFB2, ADAM2, TAS1R1, PLXDC2, HSPB8, RHOBTB1, MAP1B, BCL7B, PAM, THPO, ELOVL4, PHGDH, MET, CATSPERQ, P2RX6, SLC7A1, SORT1, SAMD5, NFATC1, DMRT2, PYCARD, ITIH5, TUBB4B, NANOS1, DEPP1, MSH3, CHGA, HSPB1, DACT2, CTDSPL, ACER2, SREBF1, SYNC, TANC2, AQP3, EXOC3L1, SLC6A2, ALS2CL, PGR, PHACTR3, KAZALD1, HSD17B1, S100A8, ADAMTS1, SNX18, TPST1, ART4, DAB2IP, AMOTL1, SMIM1, EVL, GPCPD1, KIFC2, KCNQ5, NDRG4, PLEKHB1, CLCN4, PAQR5, EDA, COL8A1, MAPK13, PHKG1, ATAT1, DAO, KIAA2013, ETFRF1, ISG15, LIMS2, GABRE, GJC1, PNPLA3, AIFM3, POU3F3, GYS2, LINGO1, ARL4A, PRICKLE1, TMC6, ANGPTL1, SCEL, ADRA2A, SUSD4, KANSL1L, FOXP2, PDGFRA, FABP9, DBP, NUPR1, N4BP3, MMP27, TNFSF9, CDCP1, CLPP, ROR1, VEGFC, NKAIN2, ZNF683, RBP7, ABI3BP, MCTP1, TREH, RALGPS1, ZNF385A, P3H2, MESP2, SLC16A10, TSPAN32, KSR1, DDX4, BHMT, ZNF660, MX2, LIX1, GFRA1, HTRA3, SYCP2, THRSP, ZNF106, TM4SF18, LDAF1, ADCY2, ETV5, ARHGAP28, SFXN1, GRIA4, GPR160, GATA6, EGLN3, ITGA11, DPT, DGAT1, NCMAP, TP53I3, PXDN, RASGRP2, SYT11, PLP1, ENTPD8, SEMA3A, CST6, DKKL1, CAMKK2, MAL2, RBP1, MMRN1, ROBO1, SCD, CALHM6, SLC16A2, PTCH2, UPP1, TMEM231, EDIL3, KDM4B, NTN4, TPBG, KLHL32, PLCH1, SFRP1, OCIAD2, HOXC9, PCP4L1, VTCN1, SORL1, LPAR1, CARMIL3, APLN, ISM1, LRRC36, COL5A1, TOP6BL, TBC1D2B, KCNK4, CIDEC, C9orf152, LRRC75B, HAPLN4, CCBE1, WNT10B, COLEC10, INPP5K, ITGAM, SLC29A1, CIART, SEMA3G, TMEM52, ASPNAT, HHIPL2, SLC38A7, TM6SF1, RNF150, SH3BGR, IL10, ICOS, DHX9, SEMA4F, FKBP10, HYAL2, PCLO, URB2, BTNL9, KITLG, PDGFRL, ADISSP, NAV3, OSR2, SAMHD1, NR1D2, GXYLT2, CNPY3, TMEM71, AQP1, SEC16B, TMEM9, CMYA5, SLIT1, KCTD16, XCL1, IZUMO1, STXBP2, PELI2, ARL9, KCNE4, ZSCAN23, CBFA2T2, GCNT1, COL4A4, NAPEPLD, PRX, SH3RF1, TSHR, TPPP, DCC, MYH7B, MASP1, SCN1B, POLE, GADD45G, TSKU, ENPP6, SAMD12, XYLT1, HOXB6, LRRC51, NHSL2, DGKB, WDHD1, TCN2, P2RX1, NTN1, SLCO3A1, ZNF672, ITIH3, CCDC112, TRAF5, SPHK1, ABCA1, DDR2, RHOU, GALNT6, CCDC80, SRD5A2, GLIPR2, HOMER2, TOMM40L, MCRIP1, ACKR2, B4GALT7, RARRES2, BBOF1, PDGFA, A2M, TRIM72, AACS, TACR1, CSTPP1, TTR, RUNDC3A, HOXA10, NEGR1, ADAMTS18, NEXN, GPX7, TENT5A, C3orf18, IGF1, KCNA10, UTRN, SBSPON, DNAAF11, TC2N, PRDX5, ITGBL1, NHERF1, CD101, CFAP161, ITGB3, IL7R, RERGL, NID2, MCC, COL6A3, MAP3K6, TCEAL1, SLC26A6, THBS1, AKR1E2, UAP1, CACNA2D1, CCDC3, COL16A1, LTBP1, PNPLA6, SVEP1, EDNRB, ARHGEF37, PANX1, ADGRF5, CELSR2, NRXN1, JPH4, IRX3, DENND2A, LDLR, EML6, PLIN2, CDH2, HBM, OLFM3, AP1G2, DCLK3, CD22, PBX3, CMKLR2, DCX, REC114, KIF26B, C14orf39, FHAD1, SRRM4, SMIM9, RFC4, FKBP9, P2RX3, GALNT5, HOXA5, MMS22L, ZNF366, LGALS3, RGS14, COL4A3, METRNL, KCTD12, RND3, FAM167B, LHFPL6, P2RY2, ADM, VCAM1, MYEF2, CHRD, VGLL3, SFRP2, SLC22A15, NTNG2, ACTG2, WNT6, STAU2, ARHGEF39, ELAPOR2, MYH11, ZNF367, RNF144B, SPACA1, LRCH2, RIPOR2, ST8SIA1, FAM124B, LMNTD1, PRR16, CFAP100, USHBP1, SIAH1, MED12L, QPCT, COX16, EXPH5, TRPV2, PRSS35, MS4A7, SHOX2, PTRH1, PLEKHH2, SLC26A2, GTF2A1L, RAB38, MEIS1, GPM6A, PLBD2, ANO3, ACSS3, CEP57L1, BCO1, ABAT, RHCE, IGSF10, TRPC6, PTGER3, MFAP2, ZNF436, OSER1, PECR, RPH3AL, ITGA4, GPX3, NAMPT, XG, AEBP1, RASSF6, DCHS2, OSBPL3, LOXL4, TRHR, PANX2, NUAK1, ISOC1, KCTD21, KCNK2, MFAP5, TCEA3, CAPN8, SH3BGRL2, LCLAT1, MISP3, MAP4K3, ADRB2, SFMBT1, LIPE, SNX7, HS3ST3B1, TUSC1, ACKR4, ZNF462, HOXC6, EPCAM, ST14, ATP1A2, MTMR10, CRYAB, FFAR4, CCL11, BCAR3, NFATC2, GPRC5B, NMNAT2, PLEKHA4, STMN2, CAMK1G, PIEZO2, SLC25A34, GRIA2, PCDHAC2, SPTLC3, TUBA4A, TRPM2, CLSTN3, GREM1, PAQR9, ADAMTS17, SHISA3, USP54, SC5D, FHIT, IFI30, CEP152, PIWIL2, IDI1, RGN, CDS1, GGT5, FLT4, GPM6B, CD36, LAMC3, DLG4, GJA5, ACSM4, GSN, ELOVL2, DUSP19, MFNG, C6orf132, PAPPA, ARL4D, NYAP2, SPATA18, GDF11, PLXDC1, CPT1A, ADAM28, MAB21L3, ENTPD1, PGBD2, IMPDH1, ZMYND10, TAF1D, HMG20B, GASK1A, PCOLCE, PPM1D, PCDH17, PLPP7, CPEB1, CLIP4, NR4A3, CCDC170, ABCD2, ACE2, GPIHBP1, HOXC4, TESMIN, CADM4, TES, RIMS1, ZNF346, HS3ST1, TBX1, CHST7, BAALC, C2, KCND2, FMOD, RGS16, GORAB, PAPPA2, WT1, ARNT2, WFS1, GLT8D2, THNSL1, FN3K, SNX25, FIBIN, ADGRD1, ATP6V1G3, STUM, CCDC39, HOOK2, DYNLT4, FANK1, ROBO2, TTC29, KLF13, ECHS1, CRHBP, GPR35, ASB16, SPC24, MN1, FGF1, PTX3, MT1X, ATAD5, PIWIL4, INTS2, CRYM, PLPPR2, CYP4B1, ACACA, CFAP418, DIRAS2, IRX2, SLC29A3, MATK, JCHAIN, PCSK1N, MIS18A, RP9, ST3GAL2, REEP5, ADIPOQ, TBX6, SDK1, ELN, PDE5A, CCNYL1, CARNS1, FBN1, EMP2, HPSE2, CTNS, RGS9, MPV17, AGXT2, MMP12, RASL12, RAB3IL1, COL1A2, EPHB2, MYLIP, HPCAL4, CDH18, MAP3K9, ACSL4, BLVRB, CXCL14, PTHLH, HTR2B, GJA9, UNC5D, SBSN, SH3GL2, TSPAN4, VAT1L, BMAL2, ENGASE, EPB41L1, PI16, ECRG4, ALDH1A3, IL25, PTN, NECTIN3, NRCAM, NOX4, LRRC73, CD109, B3GNT3, IL34, SLC43A2, HEPACAM2, LMO7, GSDME, ORAI3, IGF2BP2, CHRM2, KANK1, LMX1A, ITPRIPL1, CLSPN, ANGPT1, CHGB, ETV4, TPPP3, PACS1, MYO7B, DDIT4L, ATF5, RNASE1, CXCL12, MUL1, FCRL1, F2R, PCK1, TSC22D2, ZNF219, DEFB1, RAPGEF4, CLCN7, CD4, DNAJC12, HCN2, CHRNA4, S100Z, PRR5L, SSUH2, COL28A1, AREG, OR6N2, CRABP2, KLF2, ANKRD28, SDR39U1, LOX, SGK2, AHSP, TTC23, CCL16, PDLIM1, CFAP300, OLFML2B, PERP, MGLL, GCA, TCF23, TRUB1, MSX2, RASGRP1, MTMR11, AKAP5, TMEM176A, SYNPO2, CHODL, NUP93, GAPT, MBOAT2, CHPF2, AVPR2, S100A11, ADAMTS6, WNT16, ENPP5, PPP2CB, DKK3, TRIM63, CCNB1IP1, TMEM100, ISLR2, C1QTNF6, NEDD9, PFKFB1, RHPN2, CNP, ZBTB12, CALHM2, TNFSF15, MYL3, P4HTM, GALNT15, RAB11FIP5, CTTNBP2, SLC19A2, HOXC5, RAD18, PLEKHA5, ATP8A2, DLG2, CENPK, ADAMTS3, MYBL1, ANKEF1, FGFR2, TSPYL5, WNT5A, SLC24A3, ECM1, CDO1, EPOP, RAVER2, DNAI7, DPH5, SATB1, FOSL2, PRKCG, STX11, ADAMTS13, UBE4A, CDH6, PPARGC1A, ADRA1B, SPTBN2, AKAP19, COL18A1, FST, RAD51AP1, NRIP2, GRB14, HRH1, AK5, UST, PLIN5, FUZ, EEIG1, FIGN, HS3ST6, GSR, NT5E, LRIG1, HOXA3, FBXL17, OGN, GULP1, STARD4, SLC1A4, MT-ND3, C1QTNF1, ST8SIA5, KIF23, PTGFRN, LIPC, FEZ1, REM2, CCN4, MMD, DYNLRB2, NPAS3, CCL21, NIM1K, HACD4, HOXD8, COL6A6, S1PR3, MYLK, HRC, COL3A1, S100A6, ARHGEF10L, HDDC3, C3orf80, DZIP3, CD37, SLC15A3, ARG1, MAP3K1, SULT2A1, LRRC8E, LRRK1, APOA2, WIPI1, BID, MRGPRF, CD34, TAGLN, PDE4B, ABCC9, CNKSR3, RARRES1, STXBP5L, HUNK, F8, SPARC, SLF1, ANGPTL5, CCNF, NT5DC3, COL6A1, CCR8, RNF17, CD302, TBATA, TOM1L1, SNCG, ACAA1, EN1, ALPL, RDH12, MAP4K4, DAPK2, ZNF365, FZD10, DDIT3, NTHL1, GALR1, NCAM2, ARMCX2, MMP14, ABHD4, IRX5, CYP27A1, PHLDB1, GADD45B, TTC36, SCN2B, ADSS1, FSBP, FZD3, KRT14, FBXO32, C7, ENPP1, FAM114A1, ORC6, SLC6A8, MXRA8, GIPR, KCNJ3, SMAD3, HSPB6, S100A12, NR1D1, ZDHHC2, IRX1, STARD6, TTK, SORCS1, MKX, GLP2R, THBS2, ADAMTSL5, CDH20, AGER, ADAMTS5, CCSER1, TEK, BCAT1, GNB4, GM2A, MFRP, ANKRD53, LHFPL5, IL13RA2, TMEM88, RAB34, TSPAN12, C6orf163, CTH, ZNF711, SPON1, COL14A1, ATP6V1G1, SERPINE1, ANO8, SMCR8, TMEM35A, HMCN1, RAC3, SLFNL1, P2RX7, ACBD4, NRAP, SAPCD1, GBA3, ANKRD66, CKM, CD163, IL16, UBTD2, LRRC8B, TMEM38A, SGPP2, PTGER2, PROS1, LZTS1, GRK5, HTRA1, LPXN, ZMYND12, ACSL1, IQGAP3, ALDOC, CREB3L1, TCN1, COL6A5, CASKIN2, RXRG, PTGFR, IYD, TMEM232, COL8A2, USP13, REEP3, ALDH1A2, TMED9, GRHL1, GFPT2, CD164, NEU3, F2RL1, AGT, SGSM1, CFAP299, MAP1A, MORC4, PCSK5, SLC44A2, PDK4, TFPI2, HES6, RBP4, TULP3, TRIP13, THBS3, KIAA1614, FBLN5, TMEM47, MIIP, FRRS1L, KLHL33, PTPN4, RSPO3, SHISAL1, OPCML, DNASE1L3, ABCA8, ZNF18, FAM180A, SULF2, RAB4A, FAM162B, COLGALT1, CD200, DMTN, LAD1, ACSS1, UQCC1, VXN, PPL, CSF3R, SYT16, ADGRL4, FHDC1, SERTAD4, CYB5R3, PLEKHF1, C9orf72, CPXM1, CAMK1, CFAP69, KEL, RERG, TAL1, S1PR5, CDH19, SMARCD3, KCNA1, NRSN1, DACH1, LIPA, SLC2A5, SLC16A9, SYTL5, PLIN3, GPRC5D, PLTP, CDKL3, CITED1, MTMR7, MAML2, FAM20A, GCNT3, SLC27A1, AOX1, SULT1C4, ANGPTL4, SAMD11, TNFAIP6, TMEM26, AMBN, DBI, BDKRB2, SH3RF2, PRELID2, MMP19, PLAC8L1, C9, CYP26B1, CRISPLD2, KCNMA1, NT5DC1, SLC27A4, KRCC1, PLCL1, EFHD1, CCDC146, BEND6, FAM180B, FAM174B, CA9, SLITRK6, LEP, TMEM41A, ARHGEF15, BBS9, GJB6, ITGA1, CILP, RAD54B, PON1, TMEM229A, GRIA3, SLIT2, CHST3, DAZAP1, PEX11A, ANGPT4, GPR153, RNF128, ASPN, MLIP, ADAMTS20, SLCO6A1, BEX4, MCTP2, ESR1, PMP2, GAL3ST4, GLIS2, GNAZ, FGFR4, SNAI1, LRIG3, FSTL5, COL13A1, TMEM61, ADCYAP1R1, BHLHE40, RET, DUOX2, SCG3, KCNJ15, SMPDL3B, ZDHHC14, STKLD1, CDC25C, LAX1, C8orf34, PYGL, MYOCD, ARMH4, PIK3IP1, MDH1, OLFML3, ADAM15, MED8, APOD, ALX1, ZNF326, PTGIS, LEPR, MERTK, KLF9, KIAA1755, TEF, GSC, FHL2, PRR5, BICC1, VASH2, AR, TCIM, CNKSR2, FAM117A, ABCC3, SEC61A2, ATRNL1, FMO2, TGM2, HIF3A, SNX4, RFLNA, LRRC2, CDKL2, TMEM163, ARHGAP32, MRAS, RPGRIP1, PRRX2, CHP2, PENK, EMX2, H2BC5, ACVRL1, VSTM4, PROM1, GARIN5A, DPH6, AARD, TANGO2, BMP1, DHCR24, ADAMTSL4, ANTXR1, ALDH1L1, NFIX, CA13, CRTAC1, TMEM86A, SSC5D, ENPP3, ACVR1C, CD180, MMRN2, SMOC2, CBR3, CCL8, VLDLR, RNF145, SCG5, MPZL2, COL1A1, GPC6, REXO2, MLPH, OMD, NKAIN3, TMEM182, MAD2L2, GRIFIN, PLLP, MST1R, AXIN2, FAM131B, ITIH1, GNAO1, CES1, CASP3, MAPK12, RYR2, TMEM117, DCN, ODAD4, FARP1, PDGFD, MAP2K6, PYROXD2, ARHGEF28, PLEKHA6, VIT, GPR4, MYOC, SASH1, SLC6A20, ARAP2, COL4A5, MMP2, PDGFRB, ZSWIM2, TIPE1, FBLIM1, CYP1A1, ABCA5, EVA1A, WNT5B, TBX3, HSDL2, ARNT, SLC25A29, RELN, TPRG1, EHHADH, ADRA2C, SNX9, MME, KCNS1, DDC, CDH24, B4GALT3, S100A4, RGS7, KCNN2, TNMD, NDNF, COQ5, CD276, NT5C, SLC36A2, GALNT16, THBS4, FERMT1, PAK1, HOXD9, LARP6, PLAT, SLC7A10, ABTB2, DES, BMAL1, RNF207, NALF1, CARD11, PTPRQ, PODNL1, LRRC17, TTC39B, SEMA3D, SLC16A7, SMTN, PRDM8, FAM171B, FNDC1, SDC3, DAPK1, PTGES, WNT11, FSCN1, KERA, GPRC5A, NUP205, ADCY4, NT5C3B, PTPRB, GAP43, MSC, HSPA12B, SCN7A, NIT1, CCSAP, CREB5, FBXO36, CTHRC1, CRELD1, SELL, PLA1A, TBXA2R, JAM3, SLIT3, ADAMTS9, HOXC10, ERP27, GAS6, GCK, MPZ, PLIN4, DSTN, P4HA3, POSTN, LGI3, SAMD13, SLCO2A1, EVC, TNFRSF25, IL17D, LY9, MARK1, SIRPB2, CNTN3, TSPAN11, ITPR3, MEF2A, ROBO3, FMNL1, USP10, HSPA14, KLB, LMAN2, RASL11A, CYB561, POU2AF3, MMP16, TGFB1I1, RETREG1, TUB, COL23A1, FBLN7, IMMP2L, STMN4, PADI2, MAPK10, SMPD1, CPZ, ALAS2, SLC11A1, WASF3, PARP1, FCGR1A, RAPGEF3, CADM2, KPTN, DNAJC5, SGCE, RGS5, ALDH3A1, TMED3, EXOC3L2, MMP23B, TMEM266, TTC7A, RGS7BP, TGFBI, MARCHF3, CDR2, IGDCC4, FRZB, HMOX1, NUP42, HK3, VAMP5, ZBTB7C, SCIN, BCL2L12, ADGRL3, LAYN, GABRA2, MOB3B, HESX1, LVRN, NQO1, NFE2L1, MYO1C, HOXB7, FMNL2, YKT6, KRT8, FGF10, PEBP4, GFAP, DSC2, ADAMTS16, PTGS1, IGFBP4, CCL26, C4A, GALT, RINL, NPL, BICD1, SLC48A1, ZFP36L2, PABPC4L, LAP3, PRRX1, STEAP4, CCN1, WSCD1, C9orf85, KLF5, VEGFD, PARD3, ARHGAP10, CTSW, FN1, SPOCK1, FZD1, KLF11, CYP1B1, ADAMTS4, GLI1, SLC1A5, ACER3, LZTS3, SESN3, TRPV5, ADGRG6, GZMH, ARHGDIB, KIF5A, TLE1, CLDN11, EPAS1, CA4, PRMT2IP, RGS6, CLDN3, CFAP90, CROCC2, AGMO, PARM1, PPP2R2C, SMPDL3A, MAP7, ABHD14A, SERINC2, PHLDA2, ADGRF4, SAT1, NEDD4L, SYCP2L, MRC2, CCL2, VEPH1, PLCL2, FAM131C, POMGNT2, JAML, FHOD3, TENM1, SEMA3E, ADAM33, SLC38A5, CUX1, CAPN6, MICALL2, SLC2A12, FMO3, INHBB, CCND2, SLCO2B1, HMCN2, PIGO, SELENOP, SIGLEC1, SYT2, DAB2, EPB41L4B, MAGIX, CDH13, CDKN2B, ZDHHC21, SLC17A5, CRIM1, SLC35B3, FGL2, YDJC, ADRB1, FANCM, GARIN1B, GCNT4, COL12A1, SLC43A3, FAM78B, AHRR, GLDN, TTLL6, RGS17, KCNB1, EPDR1, NPR3, SIX4, HSPA12A, C5AR2, HS3ST3A1, SUV39H1, FAP, EBF2, MAK, SAMD4A, GPC3, CHSY3, OSBPL6, LIPG, GPC1, MATCAP1, HSD17B10, TRIM47, MIER2, RGS11, FOXF1, TGFB3, PAMR1, RIMS3, EML1, C5, CRACD, ADAMTS2, ANKRD22, UNC5A, ARVCF, DRC10, SH3PXD2B, ITPRIPL2, P2RY1, UNC45B, CHAF1A, MFSD1, NOX5, ANKRD44, TUFT1, C1QTNF7, EMILIN3, BMP7
